Gene lists read by software from the paper's tables and supplementary files (Rummagene). Names were converted to human gene symbols, whatever the organism studied; row order is not kept.

Genes (11): ANXA1, BCL2, BCL6, CCND1, CD5, FCER2, IL3RA, MNDA, SERPINA9, TBX21, TCL1A
Column: 428_2012_Article_1322.nxml--Antigen
Caption: using an autostainer (Leica Bond Max) using the following antibodies: CD5, CD20, Ki67, cyclin D**1**  Antibodies used in the studyCD5CD20Ki67TCL1AT-betCCND1CD123DBA44BCL2BCL6CD23ANXA1MNDAGCET1

Paper: PMC3506200
